Gene lists read by software from the paper's tables and supplementary files (Rummagene). Names were converted to human gene symbols, whatever the organism studied; row order is not kept.

Genes (5): CRYGD DCX ERVW-1 LAT2 SERPINB3
Column: 41598_2018_Article_27813.nxml--Category
Caption: of 54 strains of CND from nine countries were analyzed in this study (Table **1**)  Strains of C. neoformans var. neoformans (serotype D) analyzed in this studyENVCLNSCCVETPPCCPCCDCLAB

Paper: PMC6026209
